Paper: PMC10778461
Source: Rummagene, which extracts columns of genes from supplementary tables. Genes are given as human symbols even where the study used another organism, and not in the table's order.

Column: cells-13-00049.nxml--Gene
Caption: < 0.05. The top 15 genes downregulated upon treatment with CMM489 are presented in **Table 2**  Top 15 genes significantly downregulated with CMM489. NEK8 is highlighted in bold and underlinedTMEM63AADM2TNFSF18SYT2YPEL1DBHNEK8LPAR2NEDD9CALCRESPNTNS4STAB2PIP5KL1CCR7
Genes (14): ADM2 CALCR CCR7 DBH ESPN LPAR2 NEDD9 PIP5KL1 STAB2 SYT2 TMEM63A TNFSF18 TNS4 YPEL1
